Gene lists read by software from the paper's tables and supplementary files (Rummagene). Names were converted to human gene symbols, whatever the organism studied; row order is not kept.

Genes (28): CD44, COL11A1, COL18A1, COL1A1, COL1A2, COL3A1, COL4A1, COL6A1, COL6A5, ITGA5, ITGA6, ITGB1, ITGB6, LAMA1, LAMB3, LAMC1, LAMC2, LAMC3, MMP1, MMP10, MMP11, MMP12, MMP13, MMP14, MMP2, MMP3, MMP7, MMP9
Column: or-53-02-08852.nxml-Table_II-ECMs

Paper: PMC11652961
